Paper: PMC11316823
Source: Rummagene, which extracts columns of genes from supplementary tables. Genes are given as human symbols even where the study used another organism, and not in the table's order.

Column: 41598_2024_69233_MOESM1_ESM.xlsx-Original_data_of_Figure_4-Unnamed_13
Genes (10): MET, PMEPA1, SEMA3C, SERPINE2, RPL13A, CCND1, SLC7A5, MICAL2, ITGB6, TRIB3
